Paper: PMC10927185
Gene lists read by software from the paper's tables and supplementary files (Rummagene). Names were converted to human gene symbols, whatever the organism studied; row order is not kept.

Column: mjhid-16-1-e2024021.nxml-Table_2-Genes
Genes (6): TFR2, EPOR, VHL, HFE, JAK2, EGLN1
